Paper: PMC11142044
Gene lists read by software from the paper's tables and supplementary files (Rummagene). Names were converted to human gene symbols, whatever the organism studied; row order is not kept.

Column: NIHPP2024.05.21.594597v1-supplement-1.pdf-0-Unnamed_1; NIHPP2024.05.21.594597v1-supplement-1.pdf-3-gene_symbol; NIHPP2024.05.21.594597v1-supplement-1.pdf-3-ensembl; NIHPP2024.05.21.594597v1-supplement-1.pdf-4-gene_symbol; NIHPP2024.05.21.594597v1-supplement-1.pdf-4-ensembl; and 14 more
Genes (9): ZNF23, CXXC1, ZNF524, TFAP2A, PPARG, IRF3, PLAG1, TFAP2C, ZNF100

Column: NIHPP2024.05.21.594597v1-supplement-1.pdf-1-Unnamed_1
Genes (9): TBX19, ZNF429, ZSCAN22, IRF9, TIGD1, ZNF662, ZNF594, EGR1, ESR1

Column: NIHPP2024.05.21.594597v1-supplement-1.pdf-2-Unnamed_1
Genes (7): ZNF584, CDX1, EGR4, SOX12, EGR2, ZNF548, ZNF684
